Source: Rummagene, which extracts columns of genes from supplementary tables. Genes are given as human symbols even where the study used another organism, and not in the table's order.

Genes (6): FGF5, EIF3L, SOX2, NANOG, GAPDH, B2M
Column: 13287_2025_Article_4671.nxml-Table_2-Gene

Paper: PMC12506261
